Source: Rummagene, which extracts columns of genes from supplementary tables. Genes are given as human symbols even where the study used another organism, and not in the table's order.

Genes (12): NDP, ALDH2, SBDS, DKC1, FANCG, FANCA, TINF2, RPS19, TERT, RTEL1, RPS26, ADH5
Column: 41375_2024_2263_MOESM2_ESM.xlsx-Table_S4-Unnamed_2

Paper: PMC11147772
